Paper: PMC11492926
Source: Rummagene, which extracts columns of genes from supplementary tables. Genes are given as human symbols even where the study used another organism, and not in the table's order.

Column: v1.xml-Table_1-Assoc_Gene
Genes (10): BACE1 SOX2 PINK1 BDNF RAD18 LRP1 GDNF PSEN1 MAPT SNCA

Column: v1.xml-Table_2-Assoc_Gene
Genes (14): FUS PSEN1 SOD1 APOE C9orf72 PRKN UBQLN2 HTT TARDBP LRRK2 APP MAPT VPS35 SNCA

Column: v1.xml-Table_3-ID
Genes (19): BACE1 NCAM1 FUS GDNF NOS3 APP MSX1 IL6 MAT1A MYOG GFAP CFL1 BDNF HTT MAPT LRRK2 LRP1 DNMT3A CDK5

Column: v1.xml-Table_3-ID_1
Genes (18): TPM1 SOX2 SPHK1 SOD1 PAX6 PRKN TARDBP SNCA SLC34A1 VPS35 SIRT1 PFN3 UBQLN2 THRA PINK1 PSEN1 RAD18 S100B
